Paper: PMC6117292
Gene lists read by software from the paper's tables and supplementary files (Rummagene). Names were converted to human gene symbols, whatever the organism studied; row order is not kept.

Column: 41392_2018_26_MOESM3_ESM.xlsx-工作表1-Unnamed_3
Caption: the control IgG-IP samples from both A2780 and TOV-112D cells (Fig. 4b and Table **S1**)  Supplemental Table S1
Genes (1448): RPS14, H3C13, FAT1, SLC25A39, HMGN3, ATP6V1C1, RPL36A, TUBG1, DNAJC11, MRPS18B, FAM120B, TMPO, YKT6, NME2, MACF1, SCAMP1, PHC1, RPL23A, PPP1R10, NUMA1, CNOT9, PRCP, RARS2, HMGCR, NT5DC2, TFDP2, GATAD2A, USP9X, PSMB6, EIF4G1, TIMMDC1, WASHC4, TPX2, GTF3C4, YWHAB, PRPF19, MYADM, ZFAND1, NPIPB3, POM121, MLF2, HARS1, MID1, PRDX3, PWP1, UBE2D3, SEC63, PAICS, DHCR24, MRPS18A, LDB1, CHMP2A, POLR2A, SMG1, WDR3, TTLL4, AP2B1, USP7, UQCRQ, SAMM50, MPHOSPH9, TUBB4B, ERAL1, IPO9, GAPVD1, ERCC3, CLINT1, EIF4A1, TRIM28, PWP2, GPI, STXBP1, PLD3, HDLBP, BRD2, H3C4, SUPT20H, PRELID1, ACO1, TM9SF3, COX7B, CDCA5, ACACA, CEP192, H1-2, TFRC, PITRM1, DNA2, HACD3, PRUNE1, NUTF2, PNRC2, TWSG1, UBE2O, DNAJC8, TOMM20, SNX17, TIMM8B, TUSC3, MEIS2, HSPA8, DDX23, XRCC6, PCNX4, PRELID3B, SF3B3, TMSB10, PFN2, MTOR, RHEB, SRSF3, P4HB, KLHDC3, CCNA2, TRA2B, RPS19, FAF2, RPS26, AP3D1, CYB5B, PFDN6, PGAM1, ACTN1, NDUFV2, VMP1, SMU1, LAPTM4B, ELAC2, PPP6C, VPS53, BTF3L4, MRPL28, VARS1, NFE2L1, NUP93, EIF3E, DCTN1, FADS1, TRRAP, OXA1L, SEC23IP, TATDN2, TMEM184C, DDB1, ITM2B, SPRED2, MTFR1, YIPF3, HSPA5, SELENON, ARIH1, SF3A3, HADHA, LONP2, ASCC3, SF3B5, IARS2, INTS2, SAP130, RAB5C, PLOD1, EIF4H, RPL29, PBK, ANLN, FAM91A1, EEF1G, MAPRE1, JTB, KIF14, HSPA4, POLD2, GNE, PSMB4, PRAME, COIL, SENP3, FASTKD2, YME1L1, ABCB7, MARCHF7, YWHAQ, NBPF15, MRPL37, CD151, NEMP1, GIGYF2, NUP88, GSK3A, CSNK2B, ATP11C, DHX32, WDR36, KDELR2, NPLOC4, FDFT1, DROSHA, MSH6, POLDIP2, RPS8, EMP1, NANS, SZRD1, ARHGAP17, RMND5A, RPS12, SKIC3, UBE2E3, CCT3, CSTB, IDH3B, RRN3, NCAPD3, PIP5K1A, NUP188, HYOU1, CHCHD1, TMEM147, PRMT1, CDC50B, SDHC, NUFIP2, RAB3GAP1, TAB2, CDC25A, SLC25A11, AFF4, C2CD5, RNFT1, LRRC59, RAB14, RPS17, VCP, EXOSC2, HNRNPA1, RAB7A, TTL, POTEM, NDUFS1, RPL7L1, NGDN, PTPN12, PPP1CA, SBNO1, ESPL1, PSMD11, YWHAE, SOD1, GNG5, SDHB, CCT6A, ARHGAP1, DDX56, TP53, UBAP2L, SFPQ, NUP205, CDC42BPB, RPL17, SYMPK, LARP4, PGD, UFC1, ATP13A3, REEP5, OPA1, MGAT5, EFTUD2, RC3H2, ARPC3, TNRC6A, UXT, USP22, SEPHS1, HCFC1, PFN1, PKM, TCP1, CALM2, DYNLL1, TMBIM6, PRPSAP2, POLR2J3, UBE2T, CERS2, CALR, RAB13, AGPAT1, MSN, POGLUT2, FKBP10, PARP2, THAP12, DHX9, USP34, APP, FUBP1, IMMT, TYMS, DOCK7, AMZ2, PSMD1, YARS1, PPWD1, SACS, TNPO1, COPS3, EIF3L, RAB11B, FAM86B1, SUZ12, EIF2AK4, TLE4, PTDSS1, ODC1, DAZAP2, PDIA3, PSMB5, NAA10, CYB5R3, DAD1, RPRD2, WDR75, IMPDH2, GLA, RIC8A, BROX, ATP2A2, ARL6IP1, VTA1, MRPL12, SLC25A5, RGPD5, TDP1, GJA1, MPLKIP, NBR1, PSMD7, MED1, ATP5MG, POTEE, ILF3, SETX, ZMPSTE24, MTCH2, GTF3C2, DNAJB1, MPV17, PSME3, DDX52, URB1, DDAH2, UXS1, SMIM19, LYRM2, PMPCB, GNB1, TMEM230, EIF3D, NAA25, ARPC1B, TKT, PSMD8, PARP1, RPL10, NUDT21, SMARCD1, WDR6, TAF7, NBPF3, PPP2CB, COX6B1, PRKDC, EIF4B, KPNA6, NAA35, CREBBP, CNN3, PAPSS1, MED6, KAT7, CCNB2, RPL37A, DYRK1A, CCT7, ZNF638, LARS1, NUP85, BCAP31, NOL6, RPS13, PREP, TGFB1, FIBP, SEC61A1, RBMX, NDUFS5, IREB2, CKS2, ZNF717, RFWD3, ALYREF, PPP1CC, OAZ1, MDH2, ERGIC3, ADGRA3, NDUFA6, NACA, PCM1, DRAM2, SCMH1, DYNLT1, POLA2, YLPM1, RPN2, GNAQ, TRUB1, HSD17B12, TRIP12, AHCY, NETO2, CAD, RAD51AP1, RPLP0, ZFX, ME2, SNRPG, ADRM1, KDM1A, SLC7A1, ALDH18A1, TALDO1, COA1, PUM1, ILF2, IGF2BP1, SLIRP, PHB1, UBC, ATXN7L1, PLK1, TBCA, EP400, SORD, RPL18, FBXO11, OCIAD1, PHYH, SLC25A3, NEK9, EMC1, WTAP, AAK1, GPAT4, USP25, MCM10, HIF1A, ZFAND5, PPIA, RPS3, SLC25A6, NCOA4, DLST, ZMAT2, HMGN2, RDX, H4C14, RAD21, DHX8, AP2A1, MTA2, RAD23B, AREL1, DDOST, NUDT5, VPS4A, DCAF16, DYNC1H1, RPS28, NUP155, XRCC5, SEC16A, CYFIP1, EXOSC10, MLEC, TXNL4A, GRN, NOP10, CNOT10, RAE1, LSM12, ATP6V0A1, MPC2, ACSL3, ETV5, GLUD1, AP2M1, ADAM15, MAPKAP1, HNRNPK, ZFR, NME1, SPAG5, LRPPRC, WSB2, TEX15, IVNS1ABP, RMDN1, USP12, RPN1, VIRMA, PSAP, SNRPE, ADAR, UGP2, PGK1, ERLIN1, DSN1, MNAT1, RBM14, CAMSAP2, SRP68, LAMB2, RPS9, PSMA4, RPL21, SMN1, ISYNA1, LDHA, PSMA6, EIF3I, NEO1, RAN, SURF4, TLCD3A, SUCO, KIF23, NSMAF, RPLP2, MCL1, NOLC1, CORO1C, ACTR3, DDX5, CPNE3, DDX17, POLR1A, IQGAP1, RHOBTB3, TCF12, ESYT1, NUP160, HNRNPL, RRM2, OGT, BLTP2, XPO1, PGLS, NRDC, HNRNPR, GNS, GIT1, FECH, LTA4H, SEPTIN10, RPL9, MIPEP, PSMD2, CTDSP2, MACROH2A1, EIF3M, REPS1, RANBP2, PBX2, PRRC2B, HMGA2, AHCYL1, CENPW, TGIF1, CEP78, SLC44A2, MED20, AK2, SON, PYGL, DHCR7, KLHDC2, ZRANB2, CAPRIN1, GABARAP, VPS11, RPA2, RPL39, GDI2, BMPR2, ATP6V0D1, UBE2L3, PRDX5, ELFN1, RPL13, PPIB, FAF1, TXNL1, SRP14, RALY, ABCE1, RPS27, ATP6V0E1, NBPF14, ENAH, MYL6, ZNF845, ATP5F1E, CDC123, AGPS, PSMA1, H2AC13, PSMC6, RAB1B, DYNC1I2, STAT1, HMGXB4, EP300, CCAR2, EXOC5, TBL1XR1, C6orf62, EIF4G2, SLC35B1, PRKD1, WDR26, UBR5, NUDC, RBBP4, CAP1, MAPK1, UTP4, HSD17B10, DNMT1, KDM5C, CENPV, TOMM34, TUBA1C, DDX18, PPP6R3, CHD8, KIF20A, POLR2L, H4C3, COPG1, ACO2, CDK16, ACOT7, HMGCS1, SERINC3, NAA50, H2BC12, MCM7, PLS3, DSCC1, DCUN1D4, TNPO3, WASHC5, HAUS2, NF1, UCHL1, ACADM, NPC2, IBTK, ATG13, BUB3, PPP2R1A, PCID2, PFDN5, SSR2, GSTP1, GTF2F1, SRI, PSMA5, TP53BP1, MZT2B, TRAPPC4, SLC44A1, PLRG1, PCNP, IPO11, TOB2, MAGED1, SNRPA1, METTL2B, NQO1, RHOT1, CDK9, EIF4EBP2, SFXN1, ADAM17, RNF167, EIF4A3, HSPH1, ATF4, RPL27, COPA, DCTD, PSMD3, CANX, NIPSNAP1, MED13L, COXFA4, CSRNP2, EEF2, RPL3, VDAC3, DSE, PCLAF, CAND1, AKR1B1, TOM1L1, SIX1, RPS7, STARD7, CENPN, MRPL45, PITPNA, NRSN2, CTNNB1, CDS2, PSMD13, NPEPPS, SLC71A2, HILPDA, PTK2, RPS6, RPS5, SMPD2, PSMB1, ARHGEF12, NAT10, EIF3C, DTL, DHX30, MYBL2, HPRT1, NCAPD2, ANKFY1, CNOT1, PSAT1, TMEM214, RPL4, MRPS7, NUS1, VKORC1L1, SEZ6L2, TFG, TMED9, UBQLN1, NFAT5, RCN1, EIF2S1, WDR82, FERMT2, SLC39A10, ELOC, UBA3, TXLNA, SNCA, RPL8, NDRG3, RPLP1, H4C12, TMBIM1, SEC31A, HEATR1, AFG3L2, TRAP1, MRPL50, CKAP5, ALDOA, RPL14, RNF26, USP4, PLCG1, LMAN2, ACTL6A, CTBP2, MYH9, RAB1A, TRIM25, HMGA1, COX6A1, HEXB, CNBP, RRM1, HLA-B, GATAD2B, GPX8, ATXN2L, ANXA6, NDC1, PAPOLA, ARF3, HIGD1A, LRP1, ALDH7A1, USP39, RPS2, ATP5F1B, CYP1B1, POLE, IDH2, SLC71A1, TCAF1, GFPT1, RPL28, PLP2, ANAPC1, FLII, YTHDF2, RAF1, TMEM203, PIK3C2A, CSNK1D, MDC1, CCT2, IARS1, MAP1LC3B2, ANKRD36B, TIMP1, RPS20, XPOT, HNRNPUL1, TM9SF4, ZNF836, MAT2A, MMADHC, UTP11, SNRPB, CPNE1, RRP1B, HADHB, CIP2A, TASOR2, ASXL2, PI4KA, PDE8A, H1-3, SDAD1, TIMCC, RPL5, STIP1, LTAP1, RPL38, MRPL39, SETD3, TRAM2, USP10, SLC50A1, CUL2, WWP1, RPL35, BOLA2, MFN2, VDAC2, XPO5, PEBP1, TOR1AIP2, TOMM22, CALU, DNAJA2, BUB1, FLNA, CYC1, RPL10A, QRICH1, ABCF1, KPNA4, NUP133, ASAP1, GUSB, KPNB1, PGAM4, EEF1A1, TFCP2, UBA1, SPCS2, CRTAP, ADH5, RBM27, MTMR4, GFUS, DCTN5, TMEM256, ATP5PO, VAT1, NAE1, CLPTM1L, CNOT8, ATIC, MRPL51, MYC, H2AC15, ADNP, SUMO2, LAPTM4A, CDC27, AP1G1, SLC39A7, LPCAT3, RPL34, FBL, UBE2R2, CALCRL, AARS1, TUBB, ACTR1A, LY6E, COPB1, SNRNP200, PSMB3, UBR4, PTBP1, MARK3, NOP14, HSPA13, NDUFV1, COX16, RPS16, PCMT1, WBP11, ADAM9, FADS2, VIM, POLD1, GLG1, MED13, SND1, NUP43, DHX15, DYNC1LI2, TP53BP2, TIA1, RBMS1, MRPL47, MRPL58, SF3A1, MSL2, RPSA, ANO6, POM121C, MDH1, COX5A, SMCHD1, SMG7, ARF1, EIF3B, LDHB, CDC23, UTP20, LNPK, RPS25, RLIM, GNAI3, DICER1, FOXJ3, H3-3A, RIF1, MDM2, ACTN4, SMPD4, NDUFS2, CDK4, SPCS3, LARP4B, CSNK2A3, AAAS, RPL26, PDCD11, TRAPPC1, RPL24, FAM168B, TARS1, CCNK, KDM5B, GMNN, RPL15, MED14, XPO6, CMIP, SART1, ARID2, SNUPN, RPS15, BIRC6, CPSF2, MAPK1IP1L, INPPL1, ZNF207, GPX4, PSPH, TMED10, NEK7, CDC6, AKAP11, AZIN1, ATP5MF, RPL27A, NCBP1, MED17, TECR, TUBA1B, XPO4, ACLY, CAPN7, WASF1, ECHDC1, SUCLG1, NOTCH2, ATP5F1C, LUM, HLA-A, ARHGDIA, UBXN7, RPL30, WNK1, WARS1, ARMC1, DLGAP5, HSD17B11, GANAB, CHURC1, ZMYM3, HDGF, PPP4R1, SPTBN1, PTRH2, AIFM1, RPL12, ITGAV, CLPX, DHFR, MYL12B, RBM10, CHMP2B, NELFB, HACD2, H4C15, SDHA, RPS27A, RACK1, GBF1, C1D, MCM6, SRRM2, PHF21A, DPF2, MRPL42, SRSF7, KARS1, EIF3K, M6PR, USP14, CCNI, HAX1, SHOC2, MTHFD1, UBA52, RIOK2, SLIT2, RPL6, NHP2, CNN2, RTCB, ENO1, KNTC1, TJP1, NONO, VBP1, SRPRA, MRTO4, SEH1L, ZMYM2, EZR, SQLE, MYBBP1A, HNRNPF, PSMB7, USP21, NOP2, SF3B1, AHSA1, POTEF, MTHFD2, PPP2CA, FANCD2, FOXM1, RNF25, DDHD2, RPL35A, GHITM, ECH1, USP11, RETREG3, NCKAP1, PABPC1, RPTOR, YWHAH, CAPZB, MFF, GAPDH, TIMM17A, SIN3A, RPL7, RTRAF, HUWE1, TXN, CCT5, ELP1, ZC3H11A, RPS3A, GTF3C3, HSD17B4, PRPS1, ERH, KHSRP, STRADB, NECAP1, FKBP1A, UBE2S, OTUB1, MASTL, HELZ, ATXN2, DYM, ANAPC5, BAG6, PPIAL4A, POLR1B, PRPF8, MEIS1, ATP5MC1, KCTD20, U2AF1, TLE5, RPS15A, RHOA, MKI67, SRGAP2, ZNF410, RANBP1, TRERF1, MCM3, MRPL15, MDN1, APPL1, PRKCH, MYL12A, TOPBP1, DNAJB11, ANXA5, UBA2, NRBP1, PSMC5, RPL41, SEC23A, ZNF778, DPH5, PCBP2, TCF4, CTNNA1, ATMIN, DGUOK, TPI1, DDX24, WDR5, SNF8, PRKCSH, CHERP, CNOT2, DONSON, FH, CHD4, ESCO2, IGF2R, SLC39A9, GPBP1, GPHRA, LAMP1, PUM2, GPR107, RPL39L, STT3B, PARK7, ZNF525, RPS11, SMNDC1, POGZ, SUPT6H, ERO1A, STT3A, COPS6, PRR11, H1-4, MIB1, MCM4, LRP6, EIF3F, ZMYM4, AQR, MCM5, ATP6AP1, ANKRD28, KCTD3, DDX1, MRPL20, CFL1, CHD1L, ATP5MK, MAD2L1, CCT4, DENND5A, JMJD1C, RFC2, FLVCR1, GGH, PAFAH1B3, MYL9, SDHD, CSNK2A1, KPNA2, CCDC6, ACTG1, KIFC1, CDK12, SNRPA, B2M, PHKB, RPS4X, CD81, TLN1, ZNF217, C1QBP, FBXW2, TNRC6B, PPA1, UBE2Z, CKS1B, PRRC2C, KDELR1, RPL31, DUSP6, PTMA, LRBA, METTL13, PPP1R15B, THBS3, GALNT1, NDUFB9, SEPTIN9, AKT2, GCSH, RNASEH1, HIPK1, CLIC1, RAD51, H2AC4, ATP13A1, ARNT, PRPS2, PAK1, RPS10, ATXN10, SINHCAF, FTH1, CMC2, RNASEK, MED21, UQCRC2, PSMD14, FUS, CNIH4, MORC2, SSRP1, SLC7A5, SNU13, DENND4C, RAC1, NMT1, GTF3A, FABP5, GCN1, NUP58, GEMIN5, ARHGAP12, AMFR, ID2, AAMP, ARID1A, CLASP1, SPTAN1, SF3B6, NDUFC2, EIF5AL1, SUMO1, SNRPD1, INTS3, PRRC2A, PSMG2, PARP4, BSG, METTL3, NAXE, GPHRB, FBXO25, MYH10, FOCAD, ACAT2, WDR1, PTPRS, ATP1A1, PHGDH, SFT2D2, ZNF626, AHCTF1, SNRNP40, USP5, UQCRFS1, PRMT5, MCM3AP, SPC25, GART, BAZ2A, RPS21, AGFG1, XPO7, BLMH, EPRS1, DHX33, PAFAH1B1, RPL13A, CPSF1, TWF2, PDIA6, IPO5, PDPK1, POLR2H, DNAJC19, ATP6V1B2, FOXO3B, GSR, RPL11, ALG8, TARDBP, NUP98, H4C11, TUFM, HSPA9, DKK1, ARHGAP35, ETFA, ERG28, LANCL1, TRPS1, NOL9, SEMA3D, FASN, UBB, SLC20A1, CTNND1, HSP90AB1, TEAD1, LAMC1, MYO1C, RPL7A, EIF1, THOC7, MINPP1, FTO, H3C7, ATP5PB, NUP214, EPB41L2, MAGED2, MPDU1, ZWILCH, ORC3, CTPS1, MRPS15, STAG2, USP13, ECPAS, ACTB, SRM, CISD1, TATDN1, MPRIP, NSUN2, CELF1, CSNK1E, GTF3C1, NOP53, SDHAF2, RRAS, STOML2, TM9SF2, CLTC, DKC1, RAB3GAP2, ASPM, CFAP20, DCTN2, NOC2L, PPP2R5D, RNF130, SCRN1, PBRM1, GABPA, LDLR, ORC2, UBE4A, WDR41, ADSL, CDK2, H2AC20, SCD, H2AC18, SUB1, OAT, PSME4, PHB2, DDX3X, SHMT2, DPYSL2, SELENOT, SAR1A, TRIM8, NOL11, MCMBP, NOMO3, SLC3A2, SERPINH1, SET, PDIA4, CSE1L, SETDB1, PSMC1, BMPR1A, ATP5F1A, PCBP1
